Source: Rummagene, which extracts columns of genes from supplementary tables. Genes are given as human symbols even where the study used another organism, and not in the table's order.

Genes (6): BAG6 C6orf47 CLIC1 GPANK1 MSH5 PRB3
Column: foods-09-01800.nxml--Code
Caption: one commercial white-fleshed variety and one white-fleshed landrace obtained from farmer fields in Ghana (**Table 1**)  Yellow- and white-fleshed cassava genotypes used for the studyG1G2G3G4G5G6G7G8G9G10

Paper: PMC7761888
